Paper: PMC7540996
Source: Rummagene, which extracts columns of genes from supplementary tables. Genes are given as human symbols even where the study used another organism, and not in the table's order.

Column: CAS-111-3780-s011.xlsx-NanoString_normalized_counts-Unnamed_1
Caption: repeated with subsets of genes from the mesenchymal and adrenergic super‐enhancer signatures (see Data **S2**)  Data S2  Click here for additional data file
Genes (779): RET PIK3CA NASP FLT1 GLI3 SFRP4 NFKB1 AR FANCB SOS2 HRAS PDGFD LEFTY1 COL11A2 PIK3R3 DHX16 BNIP3 CDKN2B DKK4 TLX1 PHOX2B E2F5 JAK3 CDC25A PPARG ID1 ITGA9 HDAC10 TNFSF10 PAX5 EFNA3 AMER1 GNA11 FCF1 FN1 E2F1 GADD45A CALML5 NBN AKT3 DNMT3A PTEN RASGRP1 FGF17 CHEK1 ATM MRM2 ZBTB16 CACNA1G NOTCH2 SF3A3 ACVR1B PRMT8 STK11 PIK3R1 TNFRSF10C TBL1XR1 BID CEBPE WNT3 BCL2A1 WNT16 AKT2 RXRG CDKN2D HOXA10 GADD45G CNOT4 NTHL1 TH CDKN1B FANCG IFNA17 H3C2 NTF3 APC DDIT4 RAD52 GLI1 DTX4 FGF18 WNT2B APH1B FGF19 LFNG BMPR1B CDKN2A PML CCND3 USP39 SFRP1 MRPS5 ALKBH2 SPRY4 IKBKG COL5A2 HSPB1 HMGA1 AFDN ARID1A FUT8 NTRK2 SIRT4 CACNA1H DLL3 THEM4 PDGFRA MDM2 CSF3 HSPA6 ARID2 OSM EGFR MSH6 POLD4 PPP3R2 DUSP6 DKK1 PLA2G4F DLL1 MAPK3 PPP3CC POLR2D CDC25B MAP3K1 MAPK12 FGF7 CHD5 ITGA8 CDC25C SOCS3 BRCA1 CASZ1 ERCC3 RBM45 IFNG EIF2B4 PIK3CD SAP130 STMN1 MLH1 IRAK2 POLR2H GATA1 PLCG2 PLCB4 MAP3K13 LEPR MAP3K5 BAMBI CEBPA NUMBL TCL1B NTRK1 KIT SMAD4 FANCC TSPAN7 SMO IL1RAP PAX8 PDGFC RNF43 FASLG VEGFC RAC2 COL27A1 PLD1 HHEX SUV39H2 IL2RA HES5 MLF1 PLCB1 SIX1 RUNX1 ACVR1C ACAD9 PBRM1 TLR4 CDKN1A CIC WNT6 CREBBP IL1A MYCN IL3RA NFE2L2 HDAC4 IGF1 ARID1B BRIP1 FZD9 PTPN5 PRKCG COL2A1 CXCL8 NPM1 SPRY1 PRKAR1B CACNA1D COL4A6 STAG2 MCM4 LAMB4 RPS6KA6 SMARCB1 FBXW7 RHOA H3-5 ZBTB32 MYD88 ZIC2 ID4 FGF8 CACNA2D1 LAT AXIN2 SETBP1 CD14 PLA2G10 LAMA3 TNFRSF10D RASAL1 CHUK KRAS PBX3 GRIA3 MCM5 IFNA2 CDK2 DNAJC14 PPP3R1 SMC1B IL12B NOTCH3 HNF1A GDF6 IL19 PRKAR2A EYA1 FOXO4 KITLG CASP10 DDB2 XRCC4 TNC EP300 NODAL IGF1R BMP4 CACNG1 IRAK3 RAD21 FUBP1 CCNO WT1 COL1A1 COL4A4 MET LEFTY2 CSF2 CAMK2B CCR7 CDK4 EFNA2 WNT7B NSD3 PRKDC SMAD3 TLK2 PRKX POLB U2AF1 KDM5C SETD2 IL13 DDIT3 PBX1 PTCH1 IL6R CACNB2 FEN1 CACNA1C PIK3R4 HDAC11 FZD3 TLR2 CC2D1B AXIN1 FGF13 BRCA2 RUNX1T1 H3C8 FAAP24 CACNA2D4 ERCC2 ZNF384 INHBB HGF NUBP1 ITGA2 MAP2K2 HSPA1A COG7 GNG12 TNFRSF10A RBX1 SLC4A1AP COL11A1 PPP2CB STAT4 TGFB2 RFC4 MDC1 TRAF7 IL5RA ALKBH3 HMGA2 SOST WNT11 GRIN2B WNT5B PRKACG CASP8 RELN DKK2 FGF22 RFC3 MECOM PPP2R2B TNR CACNA1E FGFR3 TMUB2 IL11 UTY STAT1 NGF TCF7L1 GAS1 PDGFA DUSP4 SPRY2 HELLS EZH2 FGF4 FGF11 CREB3L1 CASP9 RPS6KA5 ANGPT1 NCOR1 THBS1 RAD50 PTPN11 JUN IL13RA2 ID2 CUL1 CDH1 COL3A1 PPP3CB ITGA6 ETV4 RAD51 IGFBP3 CCNB3 AKT1 PAK5 SPOP SFN HDAC5 GNAQ TSLP CYLD EFNA1 LIG4 IFNA7 STAT3 GHR PRLR GNAS MAPK8IP1 PRDM1 ABL1 JAG2 SIN3A MTMR14 ITGB7 FANCL ITGB4 KAT2B HDAC1 ARNT2 SMAD2 NOL7 PROM1 MAP3K12 RPS27A PIAS1 MNAT1 PPP3CA CALML3 CREB3L4 CASP12 MMP9 COL24A1 DUSP5 HOXA9 TTK BARD1 LIF WEE1 WNT4 BIRC3 SFRP2 FLNA IL7R EFNA5 FZD2 PLA2G3 BRAF SF3B1 NUPR1 AGK EGF DNMT1 LAMA5 VHL CCNA2 SSX1 IL1B CD19 PDGFRB H3-3A BMP6 CALML6 B2M GNGT1 IL7 ZKSCAN5 FZD8 PIK3CB MAP2K1 H2AX TCF3 NFKBIA EPHA2 PLA2G2A WIF1 PRKACB BCL2 ASXL1 CACNG4 NFATC1 MAML2 CSF1R MAPT FGF2 CACNB3 GZMB NF2 IL6 MFNG IL23A PPP2R1A PDGFB COMP NKD1 MYB ENDOG RPA3 FAS GRB2 RASGRP2 HSP90B1 MMP3 EPO KMT2D HES1 SPP1 ZNF346 ITGB6 DAXX H3C10 TPO CDC14B COL4A3 ATR CCNA1 MPO MSH2 FGF23 RRAS2 DUSP10 MAPK10 MAPK1 ITGA3 MGMT LAMC2 MPL GPC4 PLA2G4C TSC1 PRKAA2 MAP3K14 CREB3L3 JAK1 ZC3H14 NSD2 FANCE CASP7 MUTYH GATA2 GSK3B PRKACA DDX50 LEP RASA4 KDM6A BAD MLLT3 JAK2 BMP2 IL20RB CLCF1 TMPRSS2 TGFBR2 IKBKB KLF4 SHC4 PIK3R2 INHBA CDKN2C PRKCB SMAD9 NOG PTPRR PGF MYC KIF1B GPATCH3 CTNNB1 TNN SHC3 PAX3 IL22RA1 FANCF DUSP2 CRLF2 COL1A2 GTF2H3 RAF1 FGFR4 TNFAIP3 FLT3 FST FGF20 MAP3K20 SMC1A CBLC PTTG2 TIAM1 MCM7 SMC3 NPM2 IDH1 PKMYT1 CCNE2 CACNA2D3 FGF16 JAG1 BMP8A PRL CSF3R NSD1 SHC2 WNT5A PRKAR2B PAK3 IL2RB MCM2 CCND1 CDC14A CACNB4 ITGA7 PLA1A HHIP BCOR LMO1 ETV1 THBS4 ARMH3 WNT10A GADD45B LAMC3 PIK3CG DTX1 WNT7A IL1R2 IBSP CACNA2D2 CDC6 BAIAP3 MMP7 FGF3 EPOR ACVR2A SGK2 KMT2C MAPK8IP2 PLA2G5 SOCS2 IL24 MAPK8 XPA POLR2J MAPK9 BCL2L1 PIK3R5 PLAT SP1 SOX17 ETV7 HDAC3 ITGB3 FGFR1 HSPA2 ZNF143 DLL4 PITX2 NFKBIZ SHC1 RIN1 PTCRA SOS1 RELA HDAC2 GRIN2A MAP3K8 FOSL1 TP53 FGF10 CHAD HPGD NRAS CHEK2 CASP3 WNT2 AMMECR1L FGF1 ALK SOCS1 WNT10B CDC7 SRSF2 TET2 CARD11 SKP2 RASGRF2 NOS3 PRPF38A CD40 DTX3 PLA2G4A LEF1 TNFRSF10B RB1 FOS CDKN1C FGF9 IRS1 FANCA IL10 NR4A1 CNOT10 SOX9 IL22RA2 CNTFR MAP2K6 NR4A3 CACNG6 MTOR FGF6 GATA3 TP73 CCNB1 FGF14 PCNA NF1 CCNE1 PLA2G4E CDK6 LIFR PHF6 FZD10 MEN1 ERCC6 TTC31 FLNC LIN28B FZD7 SMARCA4 IL11RA CCND2 NGFR TRIM39 TGFB1 LRP2 BDNF FOXL2 FGF12 AMH TNF UBE2T VEGFA CXXC4 HDAC6 EDC3 RASGRF1 LAMA1 ATRX PPARGC1A NOTCH1 MAD2L2 POLE2 PIM1 FGF21 LTBP1 FGFR2 EIF4EBP1 MED12 VEGFD VPS33B ERBB2 PLAU BAX COL4A5 TFDP1 RAC1 CBL IL3 FGF5 PRKCA IL20RA BMP5 IL12RB2 RAC3 PCK1 ITGB8 COL5A1 IL15 CAPN2 UBB ETS2 BMP7 POLD1 IL12A IL23R GNG7 BAP1 SKP1 BIRC7 GNG4 IDH2 GRIN1 TGFB3 DUSP8 IL1R1 MAP2K4 HOXA11 PLCE1 PPP2R2C LAMB3 CREB5 SYK COL6A6 TSHR

Column: CAS-111-3780-s011.xlsx-Cyclophos_resistance_gene_sig-PDC
Caption: repeated with subsets of genes from the mesenchymal and adrenergic super‐enhancer signatures (see Data **S2**)  Data S2  Click here for additional data file
Genes (13): RRAS2 LAT ID1 BNIP3 ITGA2 TNFSF10 ANGPT1 DUSP6 SYK CCNE2 COL2A1 CEBPE IL2RA
